Source: Rummagene, which extracts columns of genes from supplementary tables. Genes are given as human symbols even where the study used another organism, and not in the table's order.

Genes (7): CD82, CRYBG1, DENND2B, KLF6, MMP11, SDCBP, ST7
Column: Data_Sheet_1.XLSX-Table_of_Contents-Supplemental_tables_-_results_of_ALDEx2_analysis
Caption: abundance, which was not significantly different between pig stables and farmers’ homes (Supplementary Tables **1**)  Click here for additional data file

Paper: PMC5938556
